Paper: PMC13657880
Source: Rummagene, which extracts columns of genes from supplementary tables. Genes are given as human symbols even where the study used another organism, and not in the table's order.

Column: tlcr-15-9-288-supplementary.pdf-3-Gene
Genes (7): CCL19, CD79A, CHRDL1, GAPDH, MS4A1, S100P, SFTPC
